Gene lists read by software from the paper's tables and supplementary files (Rummagene). Names were converted to human gene symbols, whatever the organism studied; row order is not kept.

Genes (15): APC ATM BRAF CTNNB1 EGFR GNAS HRAS KRAS MET PIK3CA PTPN11 RB1 SMAD4 STK11 TP53
Column: srep11317.nxml--Gene_Mutations

Paper: PMC4464150
